Paper: PMC7307605
Gene lists read by software from the paper's tables and supplementary files (Rummagene). Names were converted to human gene symbols, whatever the organism studied; row order is not kept.

Column: v1.xml-Table_1-Gene
Genes (16): ARID1B ASXL1 BIRC6 CHD8 HUWE1 KCNMA1 MYT1L NSD1 PTEN RAB11B SIN3A SYNE1 TNPO3 UBN2 WDR26 ZEB2
